Source: Rummagene, which extracts columns of genes from supplementary tables. Genes are given as human symbols even where the study used another organism, and not in the table's order.

Genes (889): COPS9, BANF1, RGS1, MANF, ACTG1, CDCA8, BLOC1S6, POU2AF1, IGBP1, DNASE1, STMP1, RNASEH2A, PEX39, MACROH2A1, ASF1B, IKZF3, RAD51C, VOPP1, BUB3, PTK2B, PDIA3, DCTPP1, LY6E, BMP7, BTG2, HMGA1, GMFG, MAP4K5, CD53, NSMCE3, CD74, FANCD2, RANBP1, USP34, TOP1, CREBRF, PLEK, NME1, EEIG1, TMC8, FNBP1, TEX30, CCM2, ARL2BP, SLC9A7, TMEM123, ANP32E, TCL1A, BFSP2, CCDC69, TPI1, NOL9, ELF1, EPS15, TUBA1C, KIF14, DDX39A, CBFB, PPP2CA, DRAP1, DYNLRB1, HDAC7, SLC44A2, SYNE1, HSPA9, NHP2, ARHGDIB, PKMYT1, SMIM26, LYAR, RFC2, SAC3D1, CLIC4, PIAS1, SMS, RRM1, SIVA1, CENPU, PAG1, PIM1, HNRNPDL, BACH2, CDV3, EIF1, CARHSP1, MTHFD2, TMEM109, SYBU, PSME2, ATM, TRAF5, DCUN1D1, SEMA7A, CTSH, NIT2, SYK, HAT1, TXNDC12, DNPH1, PDIA4, EIF4B, FKBP2, INSIG1, DNAJC9, RHEB, THRAP3, ABCA1, NSD2, PAICS, HACD2, MME, THAP3, PEG10, SNTA1, E2F8, SPRING1, FANCA, MDM4, ARHGAP11B, MCUB, RAN, SELENOF, DUSP2, ACOT7, FERMT3, HSH2D, TXNIP, DUT, CSTB, ATP2B1, FAM162A, ZWILCH, CYC1, METRNL, AHCY, MIS18A, DHRS9, ATAD2, ESCO2, ACAT2, CAMK2D, KIF23, CHURC1, R3HDM4, POLR3K, TERF2, RHBDF2, OAZ1, RSL24D1, CCNDBP1, NDUFV1, NOP53, SP140, TOR1AIP2, JUN, DBF4, STK40, PTBP1, TMPO, CSDE1, HMGB1, CKS2, RNF144B, PRC1, CR2, S100A4, ZNF141, OSBPL10, ALDH5A1, PBK, RFC4, USP7, RASSF6, HMGB2, S100A10, LAPTM5, CEP55, ELOC, BCL6, FDPS, MGAT1, TIMM10, CLINT1, SYNE2, SLC38A9, SCPEP1, TAF10, STAG3, NOP56, EDEM1, CDKN3, SAT1, MS4A1, ARHGAP11A, RRM2B, NUP37, SLC41A1, HPRT1, DDX17, PRDM15, CD37, PRKCB, CUL3, ATAD5, HSPE1, CELF1, EZR, YPEL3, MYBL1, CNOT6L, IMPDH2, PSMC3, UBE2S, PARP14, NDC80, ACP5, BUB1, BCL2A1, CMSS1, RALY, TRPV2, RESF1, KIF20B, IFT57, PNPLA8, PHF3, CENPA, CDK1, USP1, PSMB9, NEK2, RNASET2, GCC2, YWHAZ, BICD2, SYNGR2, CD83, AKAP13, CHEK1, MND1, POP7, MTPN, ITPR1, ABRACL, TBC1D1, HSPA4, DEK, SLC43A3, CD38, ITGB1, DTX1, VDAC3, LTB, TPD52, CCNB2, AURKA, ST14, SEPTIN6, MRPS26, OAS1, NCAPG2, CCT6A, PPP1R2, KIF20A, HLA-A, RNF19B, TSPAN14, RGS2, C1QBP, SUB1, RANGAP1, SMC4, RAPGEF5, NASP, MCM4, RAB3GAP1, TMEM243, ITSN2, HVCN1, MRPL57, CRIP1, YEATS4, ABR, RFC3, GRK2, SNRPB, YWHAH, CD24, ASPM, CDC45, TRIR, SUGCT, CSNK1E, TRAPPC2, UBE2C, SEL1L3, NDC1, RPA3, KNSTRN, ANLN, LGALS9, EIF4A3, STXBP6, CXXC5, GCSAM, RAP1B, TCF3, CAMK1, ST6GAL1, SMC2, HRK, CDC25B, CYTIP, CDC20, HNRNPAB, SNRPD1, DSN1, PFN1, TOP2A, CTPS2, PLAC8, TAF7, LGALS1, TUBA1B, TLE5, IL4R, MEN1, PNN, ISG15, RAPGEF1, UBE2B, SEM1, RB1CC1, CKS1B, ISG20, HLA-E, CHAF1A, SYT17, SEC62, AFF3, ITGAE, RETREG3, MAGOHB, GGH, KMT5B, SOCS1, CCNF, CCNG2, MDM2, MKI67, PGP, SYF2, DEPDC1, BID, RBBP6, REL, SYNRG, ATXN7L3B, TUBB, CLIC1, MCM3, DCK, TCF19, ADGRG5, PHF19, TPST2, PDCD5, RIPOR2, KIF2C, HELLS, TANK, RICTOR, SUZ12, MTF2, RBBP7, HNRNPA0, ILF2, SPI1, SETDB2, CENPK, PIM2, MRPL55, UBE2T, LIG1, SSRP1, CHCHD10, PPP2R5C, PIF1, SLC15A4, SLC20A1, ORAI2, AICDA, PRDX2, SMAP2, STAT2, SLC2A3, MICU2, CDCA2, SCRN1, PA2G4, JUND, PLK1, LMNB2, BCAS4, RNF41, PTGES3, DLGAP5, BAZ2A, COBLL1, RHOH, SP110, RIOK3, PPM1K, HLA-B, EIF4G2, KLF6, ZNF581, JCHAIN, MAP4K4, TSC22D3, RRBP1, PRMT1, EZH2, KIF2A, XRCC5, CCDC85B, ARPC5L, TRAP1, FANCG, PDIA6, TROAP, DENND4A, TKT, CSNK2A2, VPS29, HOPX, CTSS, LDHA, EMC9, CKAP2, DTYMK, HLA-DRB1, SNRNP25, AKR1B1, FOXP1, CCDC18, SUMO3, FOXO1, STK17A, ENO1, IDH2, STIM2, CDK4, FCRL5, RUFY3, EBNA1BP2, CAMP, DYNC1H1, BPTF, LMO2, SLAMF1, REXO2, GRAP, TECR, MCM7, NUCLEOLIN, NBDY, PCNA, BCL7A, FUCA1, MTA3, SEC14L1, KNL1, ZNF672, DDIT4, PHACTR1, KAT6A, ELOA, ITPKB, GABPB1, KIF18B, DNAJB2, PTMA, POLR1D, VAMP2, ARHGAP45, KPNA2, RACGAP1, CLEC2D, EXOSC8, FABP5, RNF13, CENPW, NEIL1, ZCCHC10, CD44, PGLS, POLD3, DUSP1, LIMD2, SEPHS2, NUSAP1, FH, MAD2L2, HMGB3, BLCAP, CEP78, SLC30A4, RRM2, DSTN, KANK1, KLHL24, SAE1, WASF2, RUBCNL, TMEM134, HNRNPH1, GNAS, CCNA2, COL9A3, CENPM, HSP90AB1, SPC24, TUBG1, RSRP1, TMEM248, CPTP, CLMB, ANXA6, SELENOK, E2F2, CSE1L, SDF2L1, ALYREF, HELZ, GPI, LMNB1, JUNB, ADAM17, EBP, YPEL5, BIRC5, PPP1CC, PIM3, UBE2R2, CCDC117, MAP4K2, MLXIP, SINHCAF, BBLN, EPC1, KLHL5, CCDC167, ARRDC3, PTMS, NCAPG, IRAG2, PCGF5, HLA-DPA1, MBP, CD79B, ARLN, LAMTOR5, RASGRP1, PMVK, SPC25, CXCR4, GADD45A, SUSD6, MRPL17, SNX2, UGGT1, SHCBP1, LPP, ZNF280D, LSP1, LYPLAL1, H4C3, POLD4, CALM2, HLA-DRB5, CD55, HSPD1, USP53, TAP1, GMNN, HLA-F, RCSD1, BCAR3, SPAG5, OS9, SACK1D, ITGB2, SMC1A, CDCA4, CD72, BTG1, CIITA, CFAP251, ZNF106, AFF4, ACYP2, SMARCB1, TOMM5, CD22, KDM5A, LRCH1, TXN, WAC, SRM, CERK, CSK, SRSF2, SELENOH, LSM7, PKM, PRDM2, NFKBIA, KIF15, KIF22, RTRAF, S100A6, UBE2J1, SMIM14, HLA-DQB1, TP53INP1, MARCKSL1, SNRNP40, RACK1, HIP1R, AFF2, TPX2, PLEKHA2, GTSE1, HLA-DQA1, AURKB, B2M, TK1, SAMD1, EMP3, SLC35E3, MTCH2, CYCS, CHI3L2, RGCC, SVIP, KIF3A, MBNL2, CENPF, BUB1B, OGA, SMAD5, SLCO3A1, CDCA5, TCEA1, PIP4K2A, MSI2, ZNF101, S100Z, ATIC, HES6, METAP2, SMDT1, DHTKD1, ZFP36L2, FCRL2, RAD51AP1, RPIA, MIF, TACC3, PPP3CC, ZC3H6, NSRP1, FEN1, CDC42SE1, CPNE5, KIF18A, MYO1E, ARL6IP1, AIM2, ARPC3, RABGAP1, DHFR, CDCA3, HLA-DPB1, WASHC4, ANKRD44, CCNB1, PAIP2, SRSF9, IRF8, H2AX, LSM10, SMIM20, CKAP2L, NSD3, HERPUD1, RASGEF1B, CBX3, MCM10, LYN, PEX5, FMNL3, JMJD1C, NPM3, CREBBP, UBB, MCM6, SH3TC1, ZWINT, BOD1L1, TMEM106C, LYL1, SNX22, RNASEH2C, SNAP23, IRF1, NF1, GPX4, TFDP1, ORC6, TAGAP, MPLKIP, KIF11, TASOR2, EHD1, TPT1, KMT2E, ANKRD11, ATOSA, KCNN3, CDC6, DCAF12, MT2A, TBCA, CACYBP, BLK, REPIN1, TTK, CD47, EIF5A, STMN1, NUF2, GPT2, RBM38, PIK3CD, ACSF3, YBX1, BPNT1, MXD3, TYMS, ATP5MC1, PTP4A2, IFT25, GLRX, H2AZ1, HJURP, LBH, BRD4, EHMT1, MAD2L1, ERBIN, ETS1, NCAPH2, SLC2A5, LRR1, CD81, CCDC34, FBXO5, VRK1, HMMR, HSP90AA1, TMEM129, ACADM, KIAA0040, SLAMF6, GLIPR1, FAM241A, C21orf58, BCL2L11, ZNF148, FCER2, MAP1LC3B, WDR76, GNG7, NCAPH, DEGS1, ATF4, KANK2, NCK2, CYB5R3, IER2, HNRNPF, GOLGB1, ACTR2, UHRF1, COMMD6, CALR, MTHFD1, KIFC1, TRIP13, PTPN7, FAM111A, TLR10, BCR, CD9, LSM4, ICAM3, DYNLL1, EIF3H, SPDL1, PDLIM1, PGAM1, MARF1, SF1, APOLD1, FXYD5, UCP2, CD1C, PTPN6, FANCI, USP8, ALDOA, HLA-DRA, CBX5, EVI2B, COX5A, SYNGR1, PHAX, ATP5MG, MED13, TMEM156, KMT2A, CD27, XBP1, HSPA8, AK2, MTDH, NCOA3, BRCA1, BCL2L12, GFOD1, PMAIP1, RAD51, SRI, DEPDC1B, BARD1, CLSPN, TUT7, GADD45B, PHB1, CKAP5, EML6, SYAP1, ARID1B, ECT2, PLEKHG1, ARHGAP25, CDK13, EIF3F, APLP2, CENPE, SUSD3, DAAM1, NCF1, HSP90B1, TUBB4B, RAB30, MFHAS1, SNRPG, SERF2, EIF3A, CCDC144A, ANK1, MELK, LPCAT1, VASP, IAH1, IL10RA, ELOB, GMDS, HSPA5, CHMP7, PPA1, UBE2G1, HLA-C, DARS1, MSH2, RNGTT
Column: ADVS-9999-e02144-s001.docx-1-gene; ADVS-13-e02144-s001.docx-1-gene

Genes (287): SOX9, LEF1, CREM, HOXB2, SREBF1, RCOR1, CTCF, EGR2, SP1, NR1I2, ZFP90, HES6, TFAP4, MYB, ARID3A, ATF6B, KLF15, ZNF84, GABPA, GRHL2, RARA, ENO1, ETV1, ATF3, E2F7, NFIC, NFYB, ATF5, PPARG, MYF6, CEBPB, PBX1, MSI2, MAZ, MXI1, TFAP2A, GPD1, RFX2, TFDP1, MAFA, JUN, E2F3, ZNF519, NRF1, ZBTB17, RB1, ASCL1, ZNF66, SPI1, TRIM28, GTF2B, IRF5, E2F6, TEF, RARG, TFDP2, STAT2, BATF, FLI1, IKZF1, NPAS2, BCL11A, SOX7, NHLH1, ZNF223, MLX, LHX4, CREB3, TCF7L2, KLF16, MAFG, PBX3, ETV4, STAT5A, ZNF155, RORB, ZNF606, GTF2F1, FOSB, FOXP3, POLR3G, RAD21, EP300, NR2C1, TCF4, MYBL2, FOXO3, XBP1, HES1, DUSP22, ESRRA, ZNF296, SUZ12, HOXA2, ZFX, NR2C2, ELF1, RXRB, PML, EZH2, NELFE, KLF6, MESP2, SOX11, DDIT3, GLIS3, MEIS1, RORA, BRCA1, ZNF513, PHF8, ZNF230, MYPOP, NFE2L2, TP63, GTF3C2, ZNF143, ZBTB7B, TBX6, SIN3A, CUX1, SUPT20H, IRF8, RBBP5, HOXA4, ZNF260, E2F2, TCF7, TAF7, IKZF3, POU2AF1, ETV5, RFX3, NFYA, ADNP2, ELK3, SRF, GCM1, ETV6, KLF7, TAF1, E2F8, SMARCA4, HOXB7, WRNIP1, HES4, ZNF444, ZFHX3, IRF3, NFATC1, CHD1, RELA, ZNF471, GSC, RBM7, FOXM1, POU5F1, JUND, EGR3, SP3, NR3C1, KDM5A, KLF11, SETDB1, IL21, HIVEP2, THAP1, MYBL1, POLE4, BRF2, XRCC4, RFXANK, TBP, ZNF274, ETV3, LBX2, HOXA6, IRF2, SREBF2, ZNF557, IRF1, NFIL3, TEAD3, FOXP2, TP73, PKNOX1, MXD1, PAX8, STAT6, RXRA, HMGB1, ASCL2, ELK1, EOMES, ZNF467, STAT3, YY1, TCF12, KDM2B, USF1, JDP2, SP2, FOXB1, EGR1, ATF1, UBTF, FOXN3, FOS, BACH1, MEF2A, HCFC1, DMRTA2, ZFP69B, NR2F2, TBX10, IRF7, ZNF23, ZNF580, E2F1, ATF6, RBPJ, MYEF2, RFX5, IRF6, RELB, CREB3L2, HDAC2, ZEB1, HOXA3, BHLHE40, SETBP1, BRF1, IRF4, SMARCC2, ELF4, POU2F1, MTA3, USF2, ZNF524, ELK4, ETS1, FOSL2, ZMIZ1, POU3F1, ARNT2, NFKB1, BCLAF1, ELF2, IRF9, HBP1, POLR2A, ZBTB7A, REL, SPIB, FOXP1, MAFB, KLF3, JUNB, KLF2, ZNF823, FOXG1, ELF3, E2F4, MAX, STAT1, BCL3, MSC, CREB1, ZNF134, NFKB2, KLF4, RFX4, HOXA10, HIVEP3, MYC, GSX2, ATF2, ATF4, CEBPG, HINFP, NFYC, ZNF165, NRL, PPARD, SNAI1, ETV7, FOXP4
Column: ADVS-9999-e02144-s001.docx-2-Regulon; ADVS-13-e02144-s001.docx-2-Regulon

Genes (572): HELZ, ZNF24, DDX5, SNRPF, FMNL1, BRD9, GLCCI1, NKTR, PLXNB2, SYK, ABLIM1, PFDN5, PGLS, SEPTIN9, PFN1, HLA-DQA1, AHCYL1, KLF6, ACY3, PTPN18, SNRPE, RBCK1, EIF1AY, TP53INP1, DR1, ARID1B, MOAP1, YY1, ELOB, ZNF101, RNGTT, ZNF787, VIM, ADNP, PKHD1L1, ATF4, ADAM19, ATP5MC3, GSK3B, EEF1B2, OGT, CNPPD1, C19orf53, LTN1, MGAT1, NFKBIA, POLR1D, TERF2, MCUB, SMARCA4, PARN, STAT3, SPCS3, TRIM25, CUL3, NSD3, APH1A, CAPNS1, RAB11FIP1, SELENOK, ACTG1, SEC61G, CCNG2, PSMA7, SMG1, ZFP36L2, INPPL1, BRCC3, GDI2, DAAM1, HLA-DRA, KIAA2013, KCTD20, NCKAP1L, MCL1, KPNB1, DBI, PCIF1, JUND, ICE1, TBCA, CD84, PPTC7, EHD1, TGOLN2, DCAF16, COX6C, DYNLL1, CD37, PEA15, H2AZ1, HTR3A, FLOT2, TUBB, TMX4, DNASE1, SEC14L1, JPT1, EIF3E, PPP1R15A, DHTKD1, GNA13, SRP14, BPNT1, COX5A, SEMA4A, ZMAT3, DUSP1, PPP4R3B, MOB1B, IRAG2, SEM1, RGS13, FAM107B, DCAF6, OST4, STMN1, HIKESHI, GSDMD, ZNF91, OAS1, GNB1, RPA3, LPCAT1, RAD21, DOCK8, CERK, RALGPS2, GNAI2, DPP8, BCL2L11, GRK2, CLPTM1, H3-3A, HECTD1, BUD23, DCTN1, COPS9, PMAIP1, TPI1, LPXN, DDX3X, TSPAN33, UQCRH, ARID5B, HLA-DRB5, MARK2, RAB11FIP4, IST1, TRAK1, ZMIZ2, NOL11, DNAJC10, INTS10, SUDS3, CUX1, RAC2, ATP5ME, ZFP36L1, POU2AF1, CNOT6L, FCRL3, KCMF1, SAFB, FAU, ST6GAL1, UBE2M, SKP1, HSPA5, HLA-E, CD38, FOXO1, FEZ2, HMCES, DTX1, HNRNPA1, MAPKAPK2, VPS13C, SFSWAP, ALDH5A1, RGS2, COX6B1, HLA-DQB1, ZFP36, RETREG2, BTK, STX12, VOPP1, GIT2, CDV3, PLEC, FABP5, RTRAF, OTUD1, MRPL58, TACC1, HMGB1, ETS1, TCF3, STMP1, MAP4K5, PLEKHA2, SLC35B4, TMPO, SRSF5, SEC31A, LSM7, CLTC, RBX1, CXCR4, ZNF791, CSNK1E, HLA-B, ZFX, RBM38, CYBC1, GNAS, DYNLL2, TBC1D1, PDIA3, ODC1, CALM2, RNF19B, RASSF6, OGA, ATP8A1, PTPRC, PSMA2, TK1, BCL6, SOCS1, RAPGEF1, PKN1, ATP5MG, YWHAB, IL4R, SUSD6, NDUFB1, EEF1D, SMARCD2, COX8A, SNRNP200, SAFB2, LCOR, ERH, ZNF37A, KDM5C, SLA, RANBP1, ATP5PO, ANXA6, ANGEL2, CCNT1, IFNGR1, ABHD3, CREB1, ADD1, EIF3B, JUNB, CEP135, ATOSA, TMED5, DMAC1, NOP53, REL, SGPP1, SLC1A4, FAM13B, PRRC2C, COX4I1, EDEM1, COXFA4, MTERF4, NFATC2, GRB2, ZFR, RMP64, PRKAR2B, KLC1, AFTPH, TMEM205, NDUFA11, RUFY1, TMEM154, GGNBP2, NAA38, NCOA3, CSNK1G2, PAX5, DAZAP2, TRANK1, MSL1, HINT1, GCSAM, STX16, RAN, SKAP2, THEMIS2, COX7A2, ATP2A3, PRDX3, CD83, PHF6, ZNF207, SAMSN1, TPT1, YBX1, FNIP1, EIF4EBP2, NR3C1, WASHC3, TAF3, ROMO1, RYBP, EZR, TXNIP, GLTP, RIPOR2, MICU2, POU2F2, PNN, ITGB2, CXXC5, HIP1R, CCNL1, ARHGEF7, GGA2, METTL26, JUN, QTMAN, IKZF1, COX7C, ANKRD17, METRNL, H2AZ2, KANK2, BTF3, SOS1, ELOC, ITPR2, EEIG1, UCHL1, UBA52, GNB4, GABARAPL1, KAT6B, BCOR, TUBA1B, SELENOF, NUP153, EIF4G1, TRIR, MIF, C11orf68, DDX17, VMP1, SNRPD1, MZT2B, HIGD2A, CRYBG1, PLEKHG1, TAF7, SASH3, CD82, FAM53B, RETREG3, CPNE5, TRAPPC11, HMGN2, PHF3, NDUFAF8, SERTAD2, SMAP2, SLC25A38, SOD1, SLC15A4, SMIM26, MRPL23, EPC1, HP1BP3, PTMS, ARHGAP17, GIGYF2, HLA-DOB, DDHD1, DEGS1, PRELID1, BANK1, BTG1, PEX5, RB1CC1, GSK3A, RGS16, SRSF9, RSRP1, NEIL1, CCNB1IP1, HERPUD1, MAP3K2, FAM120A, GSAP, AKAP13, FAM241A, DCAF11, CHCHD2, BRD10, ZNF652, CD69, PDLIM2, ATP5IF1, CALM1, STK40, CAB39, MRPL51, BASP1, SYVN1, CD81, SF1, VPS4B, LCP1, SYS1, UQCR10, CKS2, ADAR, TSC22D3, PTMA, R3HDM1, RUBCNL, MSI2, TLR10, FRAT2, STAT6, GPALPP1, PPIA, CDC25B, TRIOBP, DCAF12, NXPE3, SPTLC2, ARHGEF6, GAPDH, TRIM44, HLA-DPA1, ZBTB20, NFATC2IP, HLA-DMB, ST14, MIDN, TMA7, MEF2C, DIS3, NPM1, KHSRP, ATXN7L3B, DUSP2, ARHGAP1, ATP5MJ, TCERG1, BCL7A, SINHCAF, MBD2, GATD3, BLOC1S6, CTDSP2, NCF1, RBM23, SERF2, KBTBD8, ORAI2, COX6A1, MEPCE, PRKCB, CCNI, LOXL2, TAGLN2, LMO4, STIM2, WIPF1, ARID4B, WASHC4, TNFRSF13C, IFITM2, CLPTM1L, ID2, PIK3CD, LYN, IKZF3, LMO2, TPM3, ENO1, EIF4E2, NIP7, DUT, LRP10, TUG1, UBL5, SECISBP2L, RRP1B, TMSB10, RGS1, ARHGAP30, ELOA, BOD1L1, CD27, SYTL1, NIBAN3, ELMO1, CHFR, TLK2, WAC, PIK3AP1, ARFGEF2, PPP6R1, MAP2K6, MAP2K2, SP100, CD72, RGCC, RNF41, SEMA4D, BTG2, NRDC, SELENOT, P2RX5, FGD6, ZBTB38, PHF11, FOS, TAGAP, ZNF75A, MGA, RABGAP1, KLHL5, BIRC3, TRIM28, CDC42SE2, ATP5PF, CLINT1, FTL, PPP1R9B, PRDX1, EEA1, CD180, ENDOD1, ATP5MC1, YWHAG, PTPN6, FTH1, SUMO2, GSN, WSB1, MCFD2, GLUL, LARP1, EML6, SELENOH, RACK1, SPTAN1, PHIP, MBP, MAVS, TLE5, RHOG, RC3H2, BMP7, ATP5MF, SNRPD2, PTBP3, TUT4, ATP2B1, TMSB4X, SCAF8
Column: ADVS-9999-e02144-s001.docx-4-gene; ADVS-13-e02144-s001.docx-4-gene

Genes (10): FOXP1, HERPUD1, PDIA4, DERL3, BIK, XBP1, HSPA5, LMAN1, GAPDH, HSP90B1
Column: ADVS-9999-e02144-s001.docx-6-Unnamed_0; ADVS-13-e02144-s001.docx-6-Unnamed_0

Genes (12): ALCAM, TIGIT, CD58, ICAM3, PRR3, LTA, TNFRSF1B, TNF, FOXP1, CD2, CD6, AFM
Column: ADVS-9999-e02144-s001.docx-7-Gene; ADVS-13-e02144-s001.docx-7-Gene

Paper: PMC13526695
